Paper: PMC1513263
Gene lists read by software from the paper's tables and supplementary files (Rummagene). Names were converted to human gene symbols, whatever the organism studied; row order is not kept.

Column: pgen.0020115.st006.xls-Sheet1-Unnamed_1
Caption: of 250 age-related genes for which the (absolute) partial correlation was more than 0.2 (**Table S6**)  92 Age-Regulated Genes that Predict Type II/Type I Ratio(27 KB XLS)  Click here for additional data file
Genes (51): ADAM23 AK1 ANKHD1-EIF4EBP3 BEX2 CCNT2 CD163 CDKN2B CERS5 CHCHD7 ESPN GPX2 HGS KLHDC3 LDHA MLF1 MOBP MOCS2 MPHOSPH8 MYORG NANOS1 NNMT NPHS1 ORC3 PAK1 PDLIM7 PDXK PGK1 PLA1A PLA2G2A PLAG1 PLAT PMEPA1 PNRC2 PRKAG3 PRODH RNF13 RSRP1 SARNP SCUBE2 SIX5 SPATA12 STRADB TOR2A TRIB3 TTL UQCC1 VEGFD ZNF32 ZNF404 ZNF511 ZNF638

Column: pgen.0020115.st009.xls-Sheet1-Unnamed_1
Caption: 0.06. Aging coefficients for all genes in each of these pathways are listed in **Table S9**  Contributing Genes in Gene Sets Commonly Age Regulated in Muscle, the Kidney, and the Brain(101 KB XLS)  Click here for additional data file
Genes (408): ADAMTS1 ADAMTS10 ADAMTS12 ADAMTS13 ADAMTS14 ADAMTS15 ADAMTS17 ADAMTS19 ADAMTS2 ADAMTS20 ADAMTS3 ADAMTS4 ADAMTS5 ADAMTS6 ADAMTS7 ADAMTS8 ADAMTS9 AMBN AMELX ANOS1 ASPN ATP5F1A ATP5F1B ATP5F1C ATP5F1D ATP5F1E ATP5MC1 ATP5MC2 ATP5MC3 ATP5ME ATP5MF ATP5MG ATP5PB ATP5PD ATP5PF ATP5PO BGN C1QA C1QC C1R C1S C2 C4A C4BPA C4BPB C5 C6 C8A C8B C8G C9 CCN2 CD248 CD55 CEL CHAD CHI3L1 CLCA1 CLCA2 CLCN1 CLCN2 CLCN3 CLCN4 CLCN5 CLCN6 CLCN7 CLCNKA CLEC3A CLEC3B CLIC1 CLIC4 CLIC5 CLIC6 CLNS1A CLU COL14A1 COL17A1 COL26A1 COL6A1 COL6A2 COL6A3 COL9A1 COL9A2 COL9A3 COMP COX10 COX11 COX15 COX17 COX4I1 COX4I2 COX5A COX5B COX6A1 COX6A2 COX6B1 COX6C COX7A1 COX7A2 COX7A2L COX7B COX7B2 COX7C COX8A COX8C COXFA4 CR1 CR2 CSRP2 DAG1 DCN DDX5 DGCR6 DGKD DMAC2L DMP1 DPT DSPP ECM1 ECM2 EFEMP1 ELN EMID1 EMILIN1 EMILIN2 EMP1 EMP3 ENAM EPYC ERBIN ESR1 FBLN1 FBLN2 FBN1 FBN2 FGFR1 FGFR3 FHL1 FLRT1 FLRT2 FLRT3 FMOD FXYD1 GABRA1 GABRA2 GABRA3 GABRA4 GABRA5 GABRA6 GABRG1 GABRG2 GABRG3 GLRA1 GLRA2 GLRA3 GLRB GPC1 GPC2 GPC3 GPC4 GPC5 GPC6 HAPLN1 HAPLN2 HAS1 KERA KLF6 LAMA2 LAMA3 LAMA5 LAMB1 LAMB2 LAMB3 LAMB4 LAMC1 LAMC3 LEFTY1 LEFTY2 LOX LTBP1 LTBP2 LTBP4 LUM MATN1 MATN2 MATN3 MBL2 MEPE MFAP1 MFAP3 MGP MMP1 MMP10 MMP11 MMP12 MMP13 MMP15 MMP16 MMP17 MMP19 MMP2 MMP20 MMP21 MMP23B MMP24 MMP25 MMP26 MMP27 MMP28 MMP3 MMP7 MMP8 MMP9 MMRN2 MT-CO1 MT-CO2 MT-ND2 MT-ND3 MT-ND4 MT-ND6 MTPN NDRG4 NDUFA1 NDUFA10 NDUFA11 NDUFA2 NDUFA3 NDUFA5 NDUFA6 NDUFA7 NDUFA8 NDUFA9 NDUFAB1 NDUFAF1 NDUFB1 NDUFB10 NDUFB2 NDUFB3 NDUFB4 NDUFB5 NDUFB6 NDUFB7 NDUFB8 NDUFB9 NDUFC1 NDUFC2 NDUFS1 NDUFS2 NDUFS3 NDUFS4 NDUFS5 NDUFS6 NDUFS7 NDUFS8 NDUFV1 NDUFV2 NDUFV3 NMUR1 NOP58 NOTCH2 NSD3 NTN1 NTN3 NTN4 NTNG1 NYX OMD OPTC PI3 POSTN PRELP RASGRP4 RBP3 RPL10 RPL10A RPL10L RPL11 RPL12 RPL13 RPL13A RPL14 RPL15 RPL17 RPL18 RPL18A RPL19 RPL21 RPL22 RPL23 RPL23A RPL24 RPL26 RPL26L1 RPL27 RPL27A RPL28 RPL29 RPL3 RPL30 RPL31 RPL32 RPL34 RPL35 RPL35A RPL36 RPL36A RPL36AL RPL37 RPL37A RPL38 RPL39 RPL39L RPL3L RPL4 RPL41 RPL5 RPL6 RPL7 RPL7A RPL8 RPL9 RPLP0 RPLP1 RPLP2 RPP38 RPS10 RPS11 RPS12 RPS13 RPS14 RPS15 RPS15A RPS16 RPS17 RPS18 RPS19 RPS2 RPS20 RPS21 RPS23 RPS24 RPS25 RPS26 RPS27 RPS27A RPS27L RPS28 RPS29 RPS3 RPS3A RPS4X RPS4Y1 RPS5 RPS6 RPS7 RPS8 RPS9 RRAGC SDHA SDHB SDHC SDHD SERPING1 SLC12A1 SLC12A2 SLC12A5 SLC12A7 SLC3A2 SLC4A10 SOD3 SPARCL1 SPG7 SPOCK1 SPOCK2 SPP1 TECTA TFPI2 TGFB1 TGFB2 TGFB3 TGFBI THBS1 THBS2 THBS4 TIMP1 TIMP2 TIMP3 TIMP4 TNC TNN TNXB UCP1 UCP2 UCP3 UQCR11 UQCRB UQCRC1 UQCRC2 UQCRFS1 UQCRH USH2A VAT1 VCAN VWF WNT3 XRN2 ZP2 ZP4

Column: pgen.0020115.st007.xls-Sheet1-Unnamed_1
Caption: findings are further supported by two additional statistical tests described in Materials and Methods (**Tables S7**)  114 Type II/Type I–Regulated Genes that Predict Age(32 KB XLS)  Click here for additional data file
Genes (70): AAMDC AGMAT AGPAT4 APIP BTBD6 C1QC CA2 CA4 CBS CD38 CDNF CLYBL COL5A1 COX5B DNAJB8 EDEM1 EPB41 ERVW-1 ESPN FAM50B FCSK FGG FNDC5 GPX2 GRSF1 GZF1 HAPLN2 HCN1 HGD IQGAP1 KCNS3 KPNA5 LIPT1 LYAR MAN2B2 MPPED2 MS4A8 MYOCD NANOS1 NCBP2 NEB NT5M OR5P2 PCDHA2 PDE6H PLA1A PMEPA1 PRRX1 PXDC1 RBMY1A1 RRAGC RRBP1 S100A16 SETMAR SFN SH3BGRL2 SIRT4 SLA SLC9A1 SLC9A7 SPATA12 SYNGR1 TAPBPL TEP1 TSLP UGT8 UQCC1 USP12 ZIC1 ZNF426

Column: pgen.0020115.st002.xls-Sheet1-Unnamed_1
Caption: in which the slope was significantly positive or negative (p < 0.001) (Figure 1, **Table S2**)  250 Age-Regulated Genes (p < 0.001), Arranged by Slope with Age(59 KB XLS)  Click here for additional data file
Genes (122): ABCA6 ABHD3 ADAM23 ADH1B AFF2 AK1 ANKHD1-EIF4EBP3 APBB3 ARID5A ARRDC2 ATP8B1 BEX2 BTC CASQ1 CCNT2 CD163 CDKN2B CERS5 CHCHD7 CLK2 CNNM3 CST11 CYP26B1 DENND1C DERL2 DNAJC13 DOCK7 ESPN F5 FANCE FGF19 FRMD3 GADD45G GALNT11 GALNT15 GCHFR GDAP1 GNPDA1 GPR75 GPX2 H3C6 HAUS4 HGS HPGD IGFBP5 INPP5E IP6K2 KCNN1 KLF1 KLHDC3 LDHA LDLRAD4 LGALS9 LRRC4C MLF1 MMP7 MOBP MOCS2 MORC1 MPHOSPH8 MSTN MYH11 MYH3 MYH4 MYORG NANOS1 NNMT NPHS1 OPN4 OR10H3 ORC3 PAK1 PDLIM7 PDXK PGK1 PLA1A PLA2G2A PLAG1 PLAT PLCD4 PMEPA1 PNRC2 PPP1R9B PRG4 PRKAG3 PRKDC PRODH RALY RASEF RELT RNF13 RSRP1 SARNP SCN4B SCUBE2 SGK1 SIX2 SIX5 SOX9 SPATA12 SRSF10 SRSF8 ST18 STRADB TAF1 TAS2R8 TOR2A TPR TRIB3 TTL UQCC1 USP54 VEGFD VLDLR WDR17 ZNF226 ZNF285 ZNF3 ZNF32 ZNF404 ZNF511 ZNF638

Column: pgen.0020115.st004.xls-Sheet1-Unnamed_1
Caption: and Table 2. Aging coefficients for all genes in these pathways are listed in **Table S4**  Contributing Genes in Gene Sets Age Regulated in Muscle(45 KB XLS)  Click here for additional data file
Genes (109): CLCA1 CLCA2 CLCN1 CLCN2 CLCN3 CLCN4 CLCN5 CLCN6 CLCN7 CLCNKA CLIC1 CLIC4 CLIC5 CLIC6 CLNS1A FXYD1 GABRA1 GABRA2 GABRA3 GABRA4 GABRA5 GABRA6 GABRG1 GABRG2 GABRG3 GLRA1 GLRA2 GLRA3 GLRB NMUR1 SLC10A1 SLC10A2 SLC10A3 SLC12A1 SLC12A2 SLC12A4 SLC12A5 SLC12A6 SLC12A7 SLC13A1 SLC13A2 SLC13A3 SLC13A4 SLC15A1 SLC15A2 SLC16A1 SLC16A2 SLC16A3 SLC16A4 SLC16A5 SLC16A6 SLC16A7 SLC16A8 SLC17A2 SLC17A3 SLC1A1 SLC1A2 SLC1A3 SLC1A4 SLC1A5 SLC1A6 SLC1A7 SLC23A1 SLC23A2 SLC24A1 SLC24A2 SLC24A3 SLC24A4 SLC25A22 SLC25A3 SLC34A1 SLC4A10 SLC5A1 SLC5A2 SLC5A3 SLC5A4 SLC5A5 SLC5A6 SLC6A1 SLC6A11 SLC6A12 SLC6A13 SLC6A14 SLC6A15 SLC6A16 SLC6A2 SLC6A4 SLC6A5 SLC6A7 SLC6A8 ST3GAL1 ST3GAL2 ST3GAL3 ST3GAL4 ST3GAL5 ST3GAL6 ST6GAL1 ST6GAL2 ST6GALNAC1 ST6GALNAC2 ST6GALNAC3 ST6GALNAC4 ST6GALNAC5 ST6GALNAC6 ST8SIA1 ST8SIA2 ST8SIA3 ST8SIA4 ST8SIA5
